Paper: PMC12328512 (part 1 of 2)
Gene lists read by software from the paper's tables and supplementary files (Rummagene). Names were converted to human gene symbols, whatever the organism studied; row order is not kept.

Column: 10238_2025_1808_MOESM1_ESM.xlsx-Table_S1-Table_S1_Hub_genes_in_the_brown_module_of_WGCNA
Genes (484): ABI1, ABI3, ABR, ACOT9, ACTR3, ADA, ADA2, ADCY7, ADPGK, AIF1, ANAPC7, ANKRD13A, ANXA5, AOAH, AP1S2, APH1B, APOBEC3D, APOBEC3F, APOBEC3G, ARHGAP25, ARHGAP27, ARHGAP30, ARHGAP4, ARHGAP45, ARHGAP9, ARHGDIB, ARHGEF2, ARHGEF6, ARL6IP5, ARPC1B, ARPC2, ARPC5, ATP10D, ATP5F1A, ATP6V1E1, ATP6V1F, ATP7A, B2M, BASP1, BAX, BBS12, BEX4, BIN2, BLVRA, BMP2K, BTK, BUB3, C14orf119, C1QA, C1QB, C1QC, C1orf162, C1orf54, C3AR1, CAP1, CAPNS1, CAPRIN1, CAPZA1, CARD6, CASP1, CBFB, CCDC43, CCL5, CCR5, CCT8, CD163, CD180, CD2, CD247, CD300A, CD3E, CD3G, CD44, CD47, CD48, CD52, CD53, CD59, CD6, CD74, CD86, CD8A, CD8B, CDC42SE2, CDCP1, CEP170, CGAS, CIB2, CLEC4A, CLEC7A, CLIC1, CLIC2, CMTM7, CORO1A, COTL1, COX6B1, CPVL, CRLF3, CSF1R, CST3, CST7, CTSC, CTSS, CUZD1, CXCR3, CXCR6, CYBA, CYFIP1, CYRIB, CYTH4, DCN, DCTN2, DDX39A, DDX5, DEF6, DEGS1, DENND1C, DENND2D, DENR, DGKA, DNAJC8, DNASE2, DOCK10, DOCK11, DOCK2, DOCK8, DOK1, DRAM1, DTD1, DTNBP1, DUT, DYNLL1, ECT2, EIF3M, EIF4G2, ELF4, ELMO2, EMP3, ENTPD1, EPB41L3, ETS1, EVI2A, EVI2B, FAM110A, FAM217B, FAM78A, FAR1, FAR2, FASLG, FCER1G, FERMT3, FGD2, FGL2, FIG4, FLI1, FMNL2, FOLR2, FPR3, FXYD5, FYB1, GAB3, GALC, GASK1B, GIMAP2, GIMAP4, GIMAP5, GIMAP6, GIMAP7, GIT2, GLIPR1, GLTP, GMFG, GMIP, GNAI2, GNAS, GNB4, GNG2, GNGT2, GNPDA1, GNPDA2, GNPTAB, GPNMB, GPR34, GPR65, GPR68, GPSM3, GRB2, GRK3, GRN, GSDME, GYG1, GZMA, GZMH, H2AZ1, HACD1, HAUS1, HCK, HCLS1, HCST, HDAC1, HDDC2, HK1, HLA-DMB, HLA-DOA, HLA-DRA, HLA-DRB1, HMGN4, HPSE, HVCN1, IFI27L2, IFI30, IGSF6, IKBKB, IKBKE, IKZF1, IL10RA, IL15, IL21R, IL27RA, IL2RG, IMPDH1, INPP5D, ISCU, ITGAE, ITGAV, ITGB2, ITM2B, JAK3, JAKMIP1, JAML, KARS1, KCNE3, KCNK13, KLRK1, LAIR1, LAMTOR5, LAT, LAT2, LCK, LCMT1, LCP1, LCP2, LGMN, LHFPL2, LILRB2, LILRB4, LILRB5, LIMD2, LIPA, LMO2, LOXL2, LPAR5, LPAR6, LPCAT2, LRRK1, LSP1, LST1, LTA4H, LY86, LY96, MACIR, MAFB, MAN2B1, MAP3K1, MAP4K1, MARCKS, MCUB, ME2, MFNG, MICB, MIS18BP1, MKNK1, MORF4L1, MPEG1, MPV17, MREG, MS4A4A, MS4A6A, MS4A7, MTCH1, MYL12A, MYL6, MYO5A, MZT1, NAGK, NAP1L4, NCEH1, NCKAP1L, NECAP2, NELFE, NFE2L3, NICOL1, NIN, NKG7, NLRC3, NLRC4, NOP10, NPC2, NPL, NUP205, NUP214, OGFRL1, OSBPL3, P2RX4, P2RY6, PABPC1, PACC1, PAK1, PAQR4, PAQR8, PARVG, PCED1B, PDCL, PDLIM3, PEA15, PHF11, PHPT1, PHTF2, PIK3CD, PIK3R5, PIP4K2A, PKM, PLEKHA2, PLIN3, PLTP, PLXDC2, POMP, PPM1M, PPP1R3D, PPT1, PRCP, PRF1, PRKCH, PRMT2, PRR13, PRR5L, PSAP, PSMA1, PSMA6, PSMA7, PSMB4, PSMB9, PTAFR, PTBP3, PTGER4, PTPN12, PTPN22, PTPN6, PTPN7, PTPRC, PTPRCAP, PVRIG, PYCARD, RAB10, RAB11A, RAB32, RAC1, RAC2, RALA, RAP2B, RASA1, RASGEF1A, RASGRP1, RB1, RBPJ, RCSD1, RFX5, RGL1, RGS10, RGS19, RHNO1, RHOA, RHOQ, RNASE1, RNASE6, RNASEK, RNASET2, RNF135, RPL10A, RPL24, RPL31, RPL37A, RPL38, RPL4, RPS13, RPS16, RPS19, RPS20, RPS27A, RPS29, RPS3A, RPS6, RPS7, RUSC1, S100A11, SAMD3, SASH3, SCARB2, SEMA4A, SERPINE2, SFR1, SGTB, SH2D1A, SH3BGRL, SH3BGRL3, SH3GL1, SH3GLB1, SIGLEC7, SIGLEC9, SIRPG, SIT1, SLAMF7, SLAMF8, SLC15A3, SLC18B1, SLC25A12, SLC25A24, SLC52A2, SLC7A6, SLC7A7, SLFN11, SLFN12, SMURF2, SNRPC, SNX6, SP140, SPDL1, SPINDOC, SRI, SRSF3, SSR2, ST8SIA4, STARD3NL, STX6, SUSD1, SYK, TANGO2, TBC1D10C, TCIRG1, TFEC, TGFB1, THEMIS, TIPE2, TLN1, TLR1, TMC6, TMC8, TMEM147, TMEM165, TMEM216, TMEM243, TRAF5, TRIM59, TRPV2, TSPO, TTF2, TYROBP, UBA3, UBASH3A, UBASH3B, UBE2E1, UCP2, UFC1, UNC13D, VAMP3, VAMP8, VAV1, VAV3, VSIG4, WAS, WASHC5, WIPF1, YEATS2, YWHAB, YWHAH, ZBED5, ZEB2, ZNF185, ZNF207, ZNF267, ZNF280B, ZNF354A, ZNF585A, ZNF816

Column: 10238_2025_1808_MOESM1_ESM.xlsx-Table_S2-Table_S2_Genes_with_significant_differences_between_sepsis_and_normal_samples_GSE25097
Genes (1806): ABAT, ABCA1, ABCA5, ABCA6, ABCA8, ABCB1, ABCC2, ABCC9, ABCG1, ABCG8, ABHD14B, ABHD15, ABHD2, ABI1, ABI3, ABLIM1, ABLIM3, ABR, ACACB, ACAD11, ACADSB, ACAT1, ACBD5, ACKR3, ACMSD, ACOT9, ACOX1, ACOX2, ACP2, ACSL4, ACSM2A, ACSM3, ACSM5, ACTA2, ACTMAP, ACTR10, ACTR3, ADA2, ADAMTS9, ADCY1, ADCY7, ADD3, ADGRA3, ADGRG1, ADGRG6, ADGRL4, ADH4, ADH6, ADI1, ADIPOR1, ADK, ADRA1A, ADRB2, AEBP1, AFF4, AGL, AGT, AGXT2, AHCY, AHCYL1, AIF1, AIFM1, AIG1, AKAP7, AKAP9, AKR1B1, AKR1B10, ALAD, ALB, ALDH18A1, ALDH1L1, ALDH4A1, ALDH5A1, ALDH8A1, ALDOA, ALDOC, ALKBH5, ALPL, AMACR, AMDHD1, AMT, ANGPTL3, ANKRD13A, ANO1, ANP32B, ANPEP, ANTXR1, ANXA10, ANXA13, ANXA2, ANXA3, ANXA4, ANXA5, AOAH, AOX1, AP3D1, AP3S1, APOA5, APOB, APOBEC3G, APOM, APOO, AQP1, AQP3, AQP9, AR, ARAF, ARAP2, ARFGAP2, ARHGAP15, ARHGAP18, ARHGAP25, ARHGAP30, ARHGDIB, ARHGEF2, ARHGEF3, ARHGEF6, ARL4C, ARL4D, ARL6IP1, ARL6IP5, ARMCX1, ARNT, ARPC1A, ARPC1B, ARPC2, ARPC5, ARRB1, ARSD, ARSL, ASAH1, ASB13, ASCL1, ASGR1, ASPDH, ASPN, ATF7IP2, ATIC, ATP11C, ATP1B1, ATP2B2, ATP5F1A, ATP5F1B, ATP5F1C, ATP5MC1, ATP5MC2, ATP5MF, ATP5MG, ATP5MJ, ATP5MK, ATP5PD, ATP5PO, ATP6V0B, ATP6V0E1, ATP6V1D, ATP6V1E1, ATP6V1F, ATP6V1G1, ATP7B, ATXN10, AXL, B2M, BAAT, BACE2, BAMBI, BASP1, BAX, BCHE, BCKDHA, BCKDHB, BCL6, BCO2, BDH1, BEX3, BEX4, BICC1, BIRC3, BKGD, BLCAP, BLNK, BLOC1S2, BLTP2, BNIP3L, BOK, BOLA3, BRD2, BRD4, BTBD7, BTD, BTF3, BTN3A1, BTN3A2, BUB3, C12orf75, C14orf119, C17orf58, C1QA, C1QB, C1QC, C1R, C1RL, C1orf115, C1orf162, C1orf198, C1orf54, C2, C2orf72, C3, C3AR1, C4BPB, C5, C6, C7, C8B, C9orf78, CA2, CAMK1D, CAMSAP2, CAP1, CAPG, CAPN2, CAPN5, CAPNS1, CAPZA1, CARD6, CARHSP1, CASP1, CASP4, CAV1, CBFB, CBS, CBX1, CBX3, CCDC117, CCDC146, CCDC3, CCDC9B, CCL16, CCL18, CCL19, CCL2, CCL20, CCL21, CCL5, CCN2, CCNK, CCNY, CCT2, CCT8, CD163, CD163L1, CD180, CD300A, CD302, CD36, CD44, CD47, CD48, CD52, CD53, CD59, CD5L, CD63, CD68, CD69, CD74, CD86, CD8A, CD9, CD99, CDA, CDC14B, CDC37L1, CDC42SE2, CDHR2, CDHR5, CDK10, CDK5RAP3, CDK9, CDKN1A, CDR2, CEBPA, CEBPD, CEP15, CERS2, CES3, CETN2, CFHR3, CFL2, CFTR, CGN, CGNL1, CHN2, CHPT1, CHRNA4, CHST11, CHST4, CHSY1, CIAPIN1, CILP, CISD1, CISD3, CISH, CLDN1, CLDN10, CLDN11, CLDN14, CLEC14A, CLEC2B, CLEC7A, CLIC1, CLIC6, CLIP4, CLMN, CLPTM1L, CLPX, CMTM3, CMTM8, CNBP, CNDP1, CNDP2, CNKSR3, CNN3, CNNM3, COBL, COBLL1, COL14A1, COL18A1, COL1A1, COL1A2, COL3A1, COL4A1, COL4A4, COL5A2, COL6A3, COLEC11, COMMD1, COMMD3, COPB1, COPG1, COPZ2, COQ10A, COQ10B, COQ6, COQ8A, CORO1C, COX17, COX5B, COX6B1, COX6C, COX7A1, COX7A2, COX7B, COX7C, CPN1, CPN2, CPSF7, CPT2, CPVL, CRADD, CRAT, CREG1, CRIM1, CRK, CRKL, CRLF3, CRY2, CSAD, CSF1R, CSK, CSRNP1, CST3, CST7, CSTA, CTDSP1, CTDSP2, CTNNA1, CTPS1, CTSB, CTSC, CTSK, CTSL, CTSS, CUX2, CXCL1, CXCL10, CXCL16, CXCL2, CXCL6, CXCR4, CXCR6, CYB5D2, CYBRD1, CYFIP1, CYP1A2, CYP27A1, CYP2C18, CYP2C19, CYP2J2, CYP3A5, CYP4A11, CYP4F11, CYP4F12, CYP4F2, CYP8B1, CYRIB, CYSTM1, CYTIP, DACT1, DAD1, DAG1, DAP3, DAPK1, DBN1, DCAF11, DCAF6, DCDC2, DCK, DCN, DCPS, DCUN1D3, DDI2, DDR1, DDX39A, DDX3X, DDX5, DEFB1, DEGS1, DENND2D, DENND4B, DENR, DEPDC7, DERL1, DGAT2, DHCR24, DHFR, DHRS3, DHTKD1, DHX15, DIAPH1, DIMT1, DIP2C, DIPK2A, DMD, DMGDH, DNAJC12, DNAJC15, DNAJC16, DNAJC8, DNASE2, DNMBP, DOCK10, DPYS, DPYSL2, DRAM1, DSP, DTD1, DTX1, DUSP10, DUSP5, DUT, DYNC1I2, DYNLL1, DYNLT1, EBP, EBPL, ECH1, ECHDC2, ECI2, ECSCR, EDEM1, EDEM2, EDF1, EDNRB, EFEMP1, EFHD1, EFR3A, EGFR, EHBP1, EHHADH, EI24, EIF2B4, EIF3E, EIF3K, EIF3M, EIF4A2, EIF4A3, EIF4EBP2, EIF4G1, EIF5, ELF3, ELL2, ELP2, EMC4, EMP2, EMP3, ENG, ENPP1, ENPP2, ENTPD5, EPB41L2, EPB41L4B, EPCAM, EPHA3, EPHB4, EPHX1, EPHX2, EPN1, EPS8, ERBB3, ERGIC1, ERH, ERLIN1, ERRFI1, ESR1, ESRP2, ETFB, ETNK2, ETS1, EVA1C, EVI2A, EVI2B, EXOSC10, EXOSC6, EXOSC8, EXPH5, F11, F13A1, F2, F3, F5, FABP4, FADD, FAH, FAM114A1, FAM168A, FAM168B, FAM171A1, FAM20C, FAM3B, FAT1, FAU, FAXDC2, FBL, FBLIM1, FBLN5, FBN1, FBXO21, FBXO7, FCER1G, FCGR2A, FCGRT, FCHSD2, FEM1A, FERMT2, FGA, FGD2, FGF13, FGF23, FGL2, FHL2, FIBP, FKBP1A, FKBP2, FLI1, FMNL2, FMO5, FMOD, FNIP2, FOLR2, FOSB, FOXA1, FOXA2, FOXN3, FOXO1, FOXO3, FOXP1, FOXRED1, FPR1, FPR3, FST, FSTL1, FSTL3, FTCD, FURIN, FUT4, FXYD5, FXYD6, FZD4, FZD5, G0S2, G6PC1, GABARAPL2, GADD45G, GALNT2, GALT, GAMT, GANAB, GAREM1, GAS1, GASK1B, GATAD2B, GATD3, GATM, GBP3, GC, GCDH, GCGR, GCHFR, GCKR, GCN1, GEM, GFOD1, GFRA1, GGCX, GGT5, GHR, GID8, GIMAP4, GIMAP5, GIMAP6, GIMAP7, GIMAP8, GJA1, GJB1, GJB2, GLDC, GLIPR1, GLRX2, GLRX5, GLS, GLS2, GLT1D1, GLTP, GLUD1, GLYAT, GLYATL1, GLYCTK, GM2A, GMFG, GMNN, GNA13, GNAI2, GNAS, GNB4, GNE, GNG11, GNG2, GNL2, GNMT, GNPDA1, GNPNAT1, GNPTAB, GNPTG, GOLGA3, GOLM1, GPAM, GPC3, GPC4, GPD1, GPER1, GPHN, GPNMB, GPR137B, GPR183, GPR34, GPR65, GPRC5B, GPSM3, GPT, GPT2, GPX1, GPX2, GPX3, GRAMD2B, GRB14, GREM2, GRHL1, GRHPR, GRINA, GRN, GSDMB, GSDME, GSN, GSTK1, GSTP1, GSTT1, GSTZ1, GTF3C6, GUCD1, GYG1, GYG2, GYS2, GZMA, GZMB, GZMK, H2BC12, H6PD, HAAO, HABP2, HACL1, HAL, HAMP, HAO1, HAO2, HCFC1, HCLS1, HCN3, HCST, HDAC1, HDAC2, HDAC6, HDLBP, HEBP1, HECTD1, HGFAC, HIBADH, HIF1A, HINT1, HIPK2, HJV, HK1, HKDC1, HLA-DMB, HLA-DOA, HLA-DPB1, HLA-DRA, HLA-DRB1, HLA-DRB3, HLF, HMBOX1, HMGB1, HNF4A, HNRNPL, HNRNPM, HOGA1, HPN, HPR, HPX, HS3ST3B1, HSD17B12, HSD17B13, HSD17B6, HSD3B7, HSPA2, HSPA9, HSPB6, HTATIP2, HUWE1, HYAL1, HYPK, IAH1, ID2, ID3, ID4, IDH2, IER3, IER5, IFI16, IFI27, IFI30, IFI44, IFI6, IFIT2, IFIT5, IFNGR1, IFNGR2, IFNLR1, IGBP1, IGF2BP2, IGFALS, IGFBP1, IGFBP2, IGFBP4, IGSF6, IL10RA, IL13RA1, IL1RAP, IL1RN, IL2RG, IL32, IL33, IL6R, IL7R, ILRUN, IMPA1, INMT, INSIG1, INSR, IQCK, IQGAP2, IQSEC1, IRF2BPL, IRF7, IRF9, IRS1, IRS2, ISCU, ISG20, ITFG1, ITGA6, ITGAV, ITGB1, ITGB1BP1, ITGB2, ITGB5, ITGBL1, ITIH1, ITM2B, IVD, JAG1, JAML, JARID2, JCHAIN, JMJD1C, JPT1, KARS1, KBTBD11, KCNJ16, KCTD10, KCTD12, KDELR1, KDELR2, KDM2A, KDM6B, KDM8, KHDC4, KHK, KHSRP, KIAA0232, KIAA0319L, KIAA1671, KLF11, KLF15, KLF6, KLF9, KLHDC10, KLHDC2, KLHL21, KLHL29, KLKB1, KLRB1, KPNA6, KRT23, KRT7, KRTCAP2, LAIR1, LAMA2, LAMB1, LAMP1, LAMP2, LAMTOR5, LAPTM5, LARGE1, LBH, LCAT, LCK, LCP2, LDHB, LDHD, LDLR, LEPROTL1, LGALS1, LGALS3, LGALS3BP, LGALS4, LGALS8, LGMN, LGR4, LHFPL2, LHFPL6, LILRB2, LILRB4, LILRB5, LIN7C, LIPA, LIPC, LIPG, LITAF, LMO2, LOXL4, LPA, LPAR6, LPCAT3, LPIN2, LRATD2, LRG1, LRIG1, LRMDA, LRP5, LRRC1, LRRC3, LRRC47, LRRFIP1, LSM3, LSR, LSS, LST1, LTA4H, LTBP2, LUM, LXN, LY6E, LY86, LY96, LYRM1, MACO1, MAFB, MAGED1, MAK16, MAN1A1, MAN1A2, MAN1C1, MAN2A1, MAN2B1, MAN2B2, MANBAL, MAOA, MAOB, MAP1B, MAP1LC3B, MAP3K1, MAPRE1, MARCKS, MARVELD1, MARVELD2, MASP2, MAT1A, MATR3, MAZ, MB21D2, MBNL3, MCC, MCCC1, MCM3AP, MCUB, MDFIC, MDH1, ME2, MEA1, MET, METTL5, MEX3C, MFAP3L, MFAP4, MFSD6, MGMT, MGP, MGST3, MIA2, MIA3, MKNK2, MLEC, MLIP, MLLT11, MLXIPL, MMACHC, MMD, MME, MMP2, MMP7, MOCOS, MON2, MORF4L1, MORF4L2, MPC2, MPDU1, MPDZ, MPEG1, MPST, MPV17, MRAS, MRPL20, MRPL21, MRPL22, MRPL24, MRPL27, MRPL3, MRPL37, MRPL52, MRPS5, MRPS6, MS4A4A, MS4A6A, MS4A7, MSN, MSRA, MT1B, MT1F, MT1G, MT1M, MT1X, MTARC1, MTARC2, MTCH1, MTDH, MTHFD1, MTHFD2, MTHFS, MTMR4, MTSS1, MTTP, MTUS1, MUC13, MX1, MYD88, MYL12A, MYL6, MYLK, MYO1B, MYO7A, MYOF, MYORG, N4BP2L1, NADK, NADK2, NAP1L1, NAV2, NBR1, NCEH1, NCK2, NCKAP1, NCKAP1L, NCOA7, NCOR1, NDN, NDRG2, NDST1, NDUFA1, NDUFA11, NDUFA12, NDUFA3, NDUFA6, NDUFA8, NDUFAF2, NDUFS5, NDUFS6, NEIL2, NELFE, NFATC3, NFIA, NFIB, NFIC, NFKBIA, NFKBIZ, NGRN, NHERF1, NHP2, NHSL1, NID1, NIF3L1, NIFK, NINJ1, NIPSNAP1, NME4, NOL11, NOL7, NOP10, NOP53, NOPCHAP1, NOTCH2, NPC1L1, NPC2, NPM1, NPNT, NPTN, NQO1, NR0B2, NR1D1, NR1H3, NR1I2, NR1I3, NR2F6, NR5A2, NRP1, NSUN2, NUAK2, NUBP1, NUCB1, NUCKS1, NUDC, NUP205, NUP214, OAF, OAS1, OAS2, OAS3, OGDHL, ORAI3, ORMDL3, OS9, OSBP, OSBPL9, OTUD1, P2RY13, PA2G4, PACC1, PAF1, PAIP2B, PALLD, PAN2, PANK1, PANX2, PAPLN, PAPSS1, PAQR9, PARP16, PARP4, PARP8, PARVG, PBLD, PBXIP1, PC, PCBD1, PCBP2, PCOLCE, PCOLCE2, PCSK6, PCYOX1, PDCD2L, PDCD5, PDE4B, PDGFA, PDGFRA, PDHB, PDIA4, PDIA5, PDLIM3, PDP1, PDXP, PEBP1, PECAM1, PER2, PEX5, PFKP, PGD, PGM1, PGPEP1, PGRMC1, PGRMC2, PHETA1, PHF11, PHF13, PHGDH, PHKA2, PHLPP1, PHPT1, PI4K2B, PICALM, PID1, PIGV, PIGY, PIK3R1, PINK1, PIP4K2A, PKD2, PKLR, PKM, PLA1A, PLA2G12A, PLA2G4C, PLA2G7, PLAAT4, PLAC8, PLBD1, PLCXD3, PLEKHA2, PLIN1, PLIN3, PLK2, PLOD1, PLPP3, PLTP, PLXDC2, PMM1, PMP22, PMPCA, PNMA1, PNPO, PNRC2, POGZ, POLD2, POLDIP2, POLE4, POLR2A, POLR2G, POLR2K, POMP, PON1, PON2, PPA1, PPARA, PPARGC1A, PPIC, PPIF, PPP1R14A, PPP1R15B, PPP1R1A, PPP2CB, PPP2R1B, PPP4R1, PPP6R2, PPT1, PRCP, PRDM1, PRDX5, PRELP, PRF1, PRICKLE4, PRKACA, PRKCH, PRKCSH, PRNP, PROC, PROCR, PRODH2, PROM1, PROS1, PROX1, PRPS2, PRSS23, PSAP, PSAT1, PSMA1, PSMA3, PSMA4, PSMA5, PSMA6, PSMA7, PSMB4, PSMB5, PSMB8, PSMB9, PSMC2, PSMC3, PSMC4, PSMD2, PSMD8, PSME1, PSMF1, PTEN, PTGDS, PTGER4, PTGIR, PTGIS, PTGR1, PTH1R, PTMS, PTP4A1, PTPN12, PTPN3, PTPN6, PTPRA, PTPRC, PTPRF, PTPRM, PTRH2, PTRHD1, PTTG1, PTTG1IP, PURA, PZP, R3HDM2, RAB10, RAB11A, RAB11FIP1, RAB17, RAB25, RAB31, RAB32, RAB5IF, RAB6A, RAB8B, RAC1, RAC2, RALA, RAP2A, RAP2B, RAPH1, RARRES2, RASD1, RASSF2, RASSF4, RASSF7, RBL2, RBM14, RBMX, RBP1, RBP5, RBP7, RC3H1, RCC2, RCL1, RDH16, REEP6, REPS1, REPS2, RETREG2, RETREG3, RETSAT, REXO1, RFX5, RGL1, RGL2, RGS1, RGS10, RGS19, RGS5, RHBDF2, RHNO1, RHOA, RHOBTB3, RHOQ, RIPK2, RIPK4, RMND5A, RNASE1, RNASE4, RNASE6, RNASEK, RNASET2, RNF128, RNF181, RNF19A, RNF7, ROBO1, RORA, RPH3AL, RPL10A, RPL13, RPL14, RPL15, RPL17, RPL22L1, RPL23A, RPL24, RPL27, RPL31, RPL35, RPL35A, RPL37A, RPL38, RPL4, RPL6, RPN1, RPN2, RPS10, RPS13, RPS14, RPS16, RPS17, RPS18, RPS19, RPS20, RPS21, RPS26, RPS27, RPS27A, RPS29, RPS3, RPS3A, RPS4X, RPS6, RPS7, RPSA, RRAGA, RRAS, RSL24D1, RSRP1, RTCB, RTL8C, RTRAF, RWDD1, RWDD2B, RXRA, S100A10, S100A11, S100A6, S1PR3, SACK1H, SAMD5, SAMSN1, SAP18, SAR1A, SARDH, SASH3, SAT1, SAT2, SC5D, SCAF11, SCAP, SCARB2, SCD5, SCG5, SCLY, SCML1, SCP2, SCPEP1, SCRN1, SDC2, SDC4, SDF2, SEC11A, SEC14L2, SEC16A, SEC24B, SEC61A1, SEC62, SELENBP1, SELENOH, SELENOW, SEMA4G, SEPHS2, SEPSECS, SERINC3, SERPINA10, SERPINA5, SERPINB9, SERPINC1, SERPIND1, SERPINE2, SERPINF1, SERPINF2, SERTAD2, SET, SETD1A, SETD1B, SETD7, SFRP5, SFXN1, SFXN2, SFXN3, SFXN5, SGK2, SH2B3, SH3BGRL, SH3BGRL3, SH3GL1, SH3GLB1, SHMT1, SHMT2, SIAH2, SIGIRR, SIGLEC10, SIGLEC7, SIGMAR1, SIK2, SKI, SKIDA1, SLAMF7, SLAMF8, SLC12A2, SLC12A7, SLC13A5, SLC15A1, SLC15A3, SLC16A2, SLC17A2, SLC18B1, SLC19A2, SLC1A1, SLC1A2, SLC1A3, SLC1A4, SLC22A1, SLC22A10, SLC22A3, SLC22A7, SLC23A1, SLC23A2, SLC25A13, SLC25A18, SLC25A23, SLC25A24, SLC25A25, SLC25A30, SLC25A37, SLC25A38, SLC25A42, SLC25A44, SLC25A47, SLC25A5, SLC25A6, SLC27A5, SLC28A1, SLC2A2, SLC31A1, SLC35D1, SLC37A4, SLC38A2, SLC38A3, SLC38A4, SLC39A14, SLC39A9, SLC41A2, SLC43A1, SLC43A3, SLC44A1, SLC46A1, SLC47A1, SLC4A2, SLC52A2, SLC5A3, SLC66A3, SLC6A1, SLC6A12, SLC7A2, SLC7A7, SLCO1B3, SLCO2B1, SLCO3A1, SLFN11, SLITRK3, SMAD1, SMARCD3, SMG1, SMIM14, SMIM3, SMIM7, SMOC1, SMPD1, SMPDL3A, SMS, SMURF2, SNF8, SNRNP27, SNTB1, SNX10, SNX2, SNX3, SNX6, SOCS2, SOD3, SORBS1, SORBS2, SORD, SORL1, SORT1, SOX4, SOX9, SPARC, SPATA20, SPECC1L, SPIN1, SPINT1, SPINT2, SPP1, SPR, SPRY1, SQSTM1, SRD5A1, SRD5A2, SRD5A3, SRGN, SRI, SRPK1, SRPRA, SRPX, SRPX2, SRRM1, SRRM2, SRSF11, SRSF3, SRSF6, SS18L1, SSBP1, SSR1, SSR2, SSTR1, SSUH2, ST13, ST3GAL1, ST3GAL6, ST6GAL1, STARD3NL, STARD5, STAT1, STAT2, STAT3, STAT6, STAU1, STEAP3, STEAP4, STK11, STK17A, STK24, STK35, STX12, STX8, SUCLG1, SUN2, SUOX, SURF4, SUSD1, SYNE2, SYVN1, TACO1, TAF10, TAF12, TAF9, TAGLN2, TANGO2, TAT, TAX1BP1, TBC1D2B, TBCA, TBCK, TBX3, TC2N, TCEA3, TCEAL4, TCEAL9, TCF25, TCF4, TCF7L2, TCIRG1, TCL1B, TCN2, TDO2, TECR, TEK, TENT4A, TENT5A, TESC, TFPI, TFR2, TGDS, TGFB3, TGFBI, TGFBR2, TGOLN2, THADA, THBS2, THNSL2, THPO, THRB, TIMM9, TIMP1, TIMP2, TKFC, TLE1, TLR1, TLR2, TM4SF4, TM9SF3, TMBIM6, TMC4, TMED3, TMEM120A, TMEM126B, TMEM147, TMEM165, TMEM176B, TMEM203, TMEM208, TMEM50B, TMEM59, TMEM97, TMEM98, TMEM9B, TMPRSS6, TMT1A, TNFAIP2, TNFRSF10D, TNFRSF12A, TNFRSF21, TNPO3, TOB1, TOLLIP, TOMM40L, TOP1, TP53INP1, TP53INP2, TPM1, TPM3, TPM4, TPP1, TPPP2, TPPP3, TPST2, TRAM1, TRAM2, TRAPPC4, TRAPPC5, TRIB1, TRIM22, TRIM25, TRIM69, TRNP1, TRPM8, TRPV1, TSLIG3A, TSPAN3, TSPAN31, TSPAN33, TSPAN4, TSPO, TSPYL1, TSTD1, TTC1, TTC3, TTC38, TTPAL, TUBA1C, TUBB6, TUFM, TUSC1, TUT7, TWIST1, TXN, TXNDC11, TXNL1, TXNL4A, TYROBP, UBA3, UBA52, UBAC2, UBE2D2, UBE2E1, UBE2E2, UBE2N, UBE2Q2, UBE4A, UBL5, UBN1, UBR2, UBXN1, UCHL3, UCP2, UFC1, UGCG, ULK1, UPB1, UQCRC2, UQCRFS1, USF2, USP40, UVSSA, UXT, VAMP3, VAMP8, VAPA, VAV2, VCAM1, VCAN, VCL, VDAC2, VIL1, VIM, VIPR1, VPS28, VPS29, VPS35, VPS4B, VSIG4, VSNL1, VTCN1, WASHC3, WBP1L, WBP2, WDR1, WDR13, WDR43, WDR54, WFDC2, WLS, WNK3, XDH, XPNPEP2, XYLB, YARS2, YBX3, YPEL2, YPEL5, YWHAB, YWHAG, YWHAH, YWHAZ, YY1, ZBED1, ZBTB16, ZBTB18, ZBTB33, ZC3H11A, ZC3H7B, ZCCHC14, ZCCHC24, ZDHHC14, ZFAND5, ZFC3H1, ZFP1, ZHX2, ZKSCAN1, ZMYND11, ZNF212, ZNF275, ZNF281, ZNF385B, ZNF395, ZNF444, ZNF747, ZNF836, ZNHIT1, ZRANB1, ZRANB2, ZYG11B
